Gene lists read by software from the paper's tables and supplementary files (Rummagene). Names were converted to human gene symbols, whatever the organism studied; row order is not kept.

Genes (177): ACHE, ADAM12, AGAP6, AKR1B10, ANGPTL8, APCDD1L, APOA1, APOA2, APOC3, APOH, AQP6, AQP9, ATP6V1B1, ATP6V1C2, AURKB, AVPR1B, BASP1, BRICD5, C11orf86, C19orf33, C1QL1, C8G, CAPS, CCN5, CDC20, CDKN2A, CFTR, CHRDL2, CLCNKA, CLIC5, CLMB, CLMP, CLNK, CPNE7, CPXM1, CRABP2, CRYBB3, CRYGS, CTXN3, CUBN, CXCL1, CXCL13, CYP4F3, DMRT2, DNASE1, DUSP15, EME2, EPS8L3, F2, FAM193B, FAM24B, FGA, FNDC10, FOXI1, GABRB3, GADD45G, GFPT2, GNRH1, GOLGA8A, GOLGA8B, GPR15LG, GPRC5A, GSDMB, HABP2, HAGHL, HAUS7, HHATL, HJURP, HP, HSH2D, IGF2BP2, IGFBP1, IL20RB, IL6, INHBE, INPP5J, ITIH2, ITIH3, ITPKA, KCNJ1, KLK1, KLK4, LCN2, LIX1, LOXL1, LRP2, MEI4, METTL24, MFAP2, MFSD2A, MGAM, MISP, MMP9, MOCOS, MYBL2, MZB1, NBL1, NFKBIZ, NICOL1, NKD2, NPEPL1, NPIPB15, NPR3, ORM1, ORM2, P3H3, PABPC1L, PADI3, PAGE5, PAH, PDGFRL, PGGHG, PI3, PILRB, PKP3, PLA2G2A, PLA2G2D, PLA2G4F, PLK1, PPP1R14D, PPP1R1A, PTGES, PVALB, PYCR1, RARRES1, RDH12, REG3G, RHBG, RHCG, RHPN1, S100G, SAA1, SAA2, SAA2-SAA4, SCG3, SCNN1D, SDCBP2, SEC31B, SERPINC1, SERPINF1, SERTM2, SFN, SFRP1, SFTPB, SLC10A2, SLC12A8, SLC17A9, SLC18A3, SLC22A12, SLC38A5, SLC6A19, SLPI, SPC24, SPHK1, SPINK1, SPMIP1, SPTBN2, SRPX2, STAP1, STEAP3, SUCNR1, SYCE1L, TF, THRSP, TIMP3, TMEM158, TMEM174, TNFSF14, TNNT1, TPSG1, TRIM50, TRIM54, TTR, UBE2C, UCN, VSTM2L, YJEFN3
Column: 12894_2022_1148_MOESM1_ESM.docx-0-gene
Caption: total of 294 DEGs were discriminated between the high- and low-risk groups (Additional file **1**)  Additional file 1. Table S1. The differential expressed genes between high- and low-risk groups

Paper: PMC9741795
